Source: Rummagene, which extracts columns of genes from supplementary tables. Genes are given as human symbols even where the study used another organism, and not in the table's order.

Genes (583): TASOR ROBO2 IPO4 LEO1 ANKRD60 SIX1 KBTBD3 SNX1 LIN7A BPIFA3 SNX22 AKNA GET1 GLYATL2 RASA2 DCAF11 CARMIL3 PLEKHA3 BTRC KLHDC2 CNOT4 OVCH2 OTUD3 CEP63 HOATZ TAFA4 ACTA2 VIRMA SRI CA12 BPIFB3 ZIC1 ZBP1 ZIC4 ALDH1L2 GC GTF3C6 PPFIA2 PJVK SLC16A10 CCDC66 TMEM268 FBXW4 MMP13 PSD2 CDH17 GRIA4 PLOD2 POU2AF1 PARP4 AASDHPPT KCNAB2 SLC13A4 RAD54B TMC6 COQ8A RASGRF2 ATP6V1G1 HOXD1 TUB DPCD ACSS3 TCAF1 SLC23A2 SUCLG2 KHNYN PLA2G2F BNIP3 GALM TMEFF2 YIPF5 TRMT5 ZBTB38 TCAF2 FAM217A RAB2A KLHDC1 NUP43 CASS4 GNB5 KLHL21 SPATA17 KATNA1 FKBP7 RGS3 LIPK GNG2 CCNE2 BPIFB1 RRP15 LMO1 MYO5C TMEM106B DNAJC2 MMP27 AFM MPHOSPH8 KIF12 FRMD4B FAM204A MIMS2 ICA1 STAMBPL1 INTS8 LDB1 WFIKKN2 MMP1 UPP2 TBL1XR1 MAPK6 PSPC1 MRE11 APH1B ACOT7 POGLUT1 WDR91 GMPR2 WWP1 DCC ANKRD40 KY CRADD MOB1B NEMF PRDM6 ARMH3 ANAPC13 CIDEB ALAD AGPS CTCFL CSNK1G1 GK5 ARHGEF38 ESPN SPAG9 NOL4L THAP12 CDKL2 ARL11 PRND UTP3 TFAP2C RCOR3 TNFSF15 CPNE3 CSF1 IGSF11 ODAM ARF6 TM7SF3 LUC7L3 ARFGAP3 ARHGAP31 CLSTN2 THTPA NABP1 LCA5L SUCLA2 RUFY3 DSCAM KCNIP4 FAM171B ICE2 MAPRE1 DYNC2H1 MYO7A CPNE6 SLC26A5 AMBP AURKA APPL2 UGP2 NYNRIN KPNA3 CDC26 FSBP KCTD3 NR3C1 IZUMO1R NOP9 PPFIBP2 PCMT1 PLEKHG5 HERC1 NOL9 HOXD10 CKMT2 DHRS1 DCK MNAT1 UST ADAMTS3 MAGI1 CXADR DHX57 CXCL1 ZBTB48 MYCBPAP EFCAB8 ACVR1 PPM1A ANKRD49 TSSK4 SYK ANXA1 PCDH17 ZC3H14 TAS1R1 KCNJ12 PPIL4 TMOD3 SPO11 BRWD1 CDK19 GSK3B TAB2 ARHGEF5 MTHFD2L ABCC3 NPM3 ALB ADCY4 NEDD8 SSBP2 FAM111B BPIFB4 ZC3H15 LUM ADAM22 SYT1 PSME2 ZC3H12D PSMG1 BBOX1 PURA UGGT1 POLL PCK2 SDR39U1 AMBN AHCYL1 ARHGEF3 OTX2 HNRNPLL LATS1 RASSF6 BPGM STRA8 CGGBP1 KCNH1 FAM221A PDE11A ZSWIM2 AMOTL2 ABHD13 NUP205 RNF207 HOXD13 ZNF618 MYF5 TTN JPH4 ANXA2 PTHLH HTR1F JAKMIP3 RCBTB1 HES3 RPF2 FKBP15 TMEM140 FGF8 TIMMDC1 BTG4 B3GNT2 ARHGAP28 CALCRL CRY2 PEX16 KERA AMD1 BPIFA1 TMF1 EMSY RPL10L DDI1 SI DAPK2 PRNP PRP4K CDADC1 FNDC3A COL27A1 PCK1 MGAT2 LRRC9 LPXN MRPL3 RNF17 LIG4 DCN ARHGEF33 SLC6A17 PLSCR5 SYT13 MED21 AFTPH NFATC4 OGA CHODL RIC3 VPS54 ASXL1 DIRAS2 LAMA1 BRINP1 LRRC32 DNAAF2 LIPA CAPN5 RBM38 FAR2 AREG RASSF2 SRSF7 GAS2 HNRNPK EXOC5 TMEM260 MC3R PHF21A NRG2 FSIP2 LACTB INTS12 ITGAV TMC8 SLC60A2 WASHC4 BPIFB2 VAPB EPB41L3 GSTCD COMMD1 CALD1 PPEF2 SPATA20 GULP1 STEAP4 RAB11FIP2 ATP1B3 SNX13 ESR1 PTPRQ NPNT PPIB CHD5 PARP12 GSTA1 LRR1 ARL6IP5 TMOD2 XRN1 CFAP91 AHR RTRAF ZWINT PELI1 POU2AF3 PLA1A RAB22A RB1 THAP3 PIF1 POU2AF2 MMP12 HDHD3 TNFRSF25 MMP7 EML5 RMDN1 POLE2 OSBPL6 CNTF ENAM AGBL3 NAPEPLD GPATCH2 ANKRD50 PRPF4 ANKRD17 PSME1 MMP20 CPNE4 FAM180A EIF3F PDGFD MSANTD4 IGIP EBPL EMC9 RNF31 TINF2 DMXL2 SLC35C1 CHST1 PLEKHO2 RAE1 PCNX4 FBXL3 INSYN1 LARGE2 CHD7 GRSF1 NAV3 TRIM42 ZFP91 RTF2 CAVIN2 ATP12A DCUN1D5 REV3L MMP3 AP1G2 BPIFB6 RIPK3 FBN2 CIAO2A UBA3 PPP1R12A ANKRD22 TBC1D21 RPS27L RTP4 PKP4 DMRTA1 EPHB1 NRL USP3 AKAP6 PSMC2 HOXD3 PLEKHF2 SIX4 PAPPA NEK11 FAM209A SUN5 TOB1 SLC25A36 PMPCB AP5M1 GINM1 CH25H REC8 RYK ADPRH PLA2G2D OTOGL SLC31A1 CPAP PPBP ERC2 POLE3 TMEM39A BNC2 AMTN CSN3 SPSB4 CEP120 CBLN3 ACP3 GEM GPD2 STRIP1 RABGGTA ERGIC2 ITM2B CBLN4 KCNIP2 ARHGAP26 PACSIN2 THAP6 TP53INP1 DHRS7 ESRRG SYNE1 GPR83 BTG3 ACER3 AFP ANKRD40CL TEX55 NGDN DPY19L4 CNGB3 COMMD7 SIX6 ADD3 MMP8 EPGN FRMD6 STK31 MLNR TBXAS1 NUDT16 CAB39L SLC4A4 IRF9 EPN3 CYREN TRPC6 GRK7 KDM7A RAB8B CFAP418 UPK1B MXI1 ZNF804B SLC38A6 CADM2 SOS1 PRKRA CNTN5 B4GALT4 TMTC1 ESRP1 DNAJC11 POPDC2 CSTF1 LRP11 PXYLP1 TPM1 CCDC148 RNF7 IL17RD ZFHX2 CABS1 USO1 TNRC6C G3BP2 EPYC RCHY1 TMEM200C ZNF804A GEMIN6 RBM45 TTLL1 EOGT TFDP2 TGM1 FSTL5 MYO5A TGFB2 SLC41A2 BTC KLHL1 OLFML1 MYF6 NDUFAF6 FGF1 WDR31 SCG3 SPATA7 LNPK RPL36AL FAT4 BSPRY RELN CCDC198 PLSCR1 LMOD3 JCHAIN LIPN MED4 CD80 TRAF5 TFPI ODAPH TMPRSS15 HPS6 RCBTB2
Column: 12864_2026_13177_MOESM8_ESM.xlsx-Traditional-gene_name

Genes (931): KCNMA1 CAVIN2 MAPK1IP1L WWTR1 ENTPD5 FSBP ZNF362 CPNE5 GLRX SLC51B USE1 VAPB PRXL2A IHO1 KRIT1 EIF4G2 PHLPP1 FCF1 DYDC2 HRH1 HSH2D KCNK16 TMEM89 POLH FBH1 NWD1 ATP2B2 CNNM1 SPOP LSM1 FKBP7 CXADR FBXO36 AP1M1 ANKRD34C LRRC73 SUPT3H NRIP1 APCDD1L YLPM1 ZFAND6 BABAM1 PTK6 SH2D4B ARIH2 KLF12 NTAQ1 BIRC7 CCR3 FRMD4B BBOX1 SLC8A3 GMFB HTR4 HTR2B IL17RD ZNF804B LRP12 ARRDC3 DGKB KAT7 MYF6 WNT5A PTGER2 MAP3K2 RBBP4 ROBO2 COL14A1 MAP4 MRGBP ENDOV CCR5 CDC42EP4 PXK SUGT1 NUP210 PSTK ZNF114 SLC29A1 CRYZ AFP ZGPAT ARFRP1 ALDH6A1 SMIM12 ELP6 ALDH1L1 SLC10A1 CXCR6 TMIE CLRN1 PTMA TFDP2 GATM LSM14B KDSR PRPF6 GCH1 ACAD9 ALS2CL NFKBIE CTXND1 LIN7A ASB14 ZIC1 DHX30 ASH2L PHB1 FAM32A AFM AP1G2 ADGRV1 LRPAP1 LRRC2 TSPAN14 ABHD16B ASB17 GUCY2C EIF4E2 TBC1D31 TAF4 GYG1 TDRD3 SULT2B1 ADAM18 AKAP9 CTCFL CTNNAL1 ZHX1 IL15RA P4HTM SH2D4A SERPING1 FAT4 ANKRD34B TMEM43 KRT12 CALR3 GBE1 WDR7 PURA GNGT2 OCEL1 KRT26 NR2C2 SCPEP1 TCERG1 WDR6 CCR7 CLVS1 LRATD2 FGD5 CBX2 DPY19L4 MIDEAS FSTL5 RAF1 AGBL1 CCL19 HGSNAT NPTX1 PIGK TAFA4 PLA2G4E NABP1 TMCC1 MED19 FBN2 FBXO38 AARS2 PTH1R GLIPR1L1 STAR PLEKHA3 EMP3 ANXA11 THTPA SCG3 TRHR PYROXD2 MINAR1 NKX2-3 SDK2 PRNP NOVA1 PLRG1 MKRN2 TSEN2 SLC12A2 ABCC10 CTNNA3 FNDC3A YPEL4 MTG2 PLBD1 SACK1A PLA2G4D ITM2B EZH1 GPI E2F7 LEO1 SNRPB2 DCAF13 TMEM74 TPM4 TXNL1 ARHGAP28 LPXN SMARCC1 ARHGEF3 RB1 PTBP2 GALNT16 SLC26A11 SLC35F4 CAB39 SAMSN1 ENTPD7 RASGRF1 MRS2 MBD4 RAE1 CXCL8 CCL27 MYO5C PLOD2 RNF213 TRIM25 PGAP3 CYTH2 GOT1L1 KCTD15 DDHD2 ZFPM2 ERICH3 TSLIG1 SPO11 PSMA7 BBOF1 PSEN2 ZNF512B THAP1 CBX4 KRT28 IGDCC4 DALRD3 ATG10 UCN2 SLC30A4 HNRNPA3 SLC25A32 IDO2 NAB1 ZNF527 EOGT WDHD1 ZFAT OGFR IL12A SFPQ EPB41L4B SEC11C NR2F1 KIF6 PRELID2 CPE SLC41A3 PRDM14 KLF15 NDUFAF6 PNMA1 LZTFL1 USHBP1 ALB TTYH2 POLR2D FIBIN LARS2 APPL1 SPG21 DNASE1L3 BTG3 BCL2 PPP1R12A ACSS3 MSH4 ADAMTS3 TTC39A ZMAT4 DCSTAMP MRPL13 MTBP CDC25A NDRG1 KIF9 DUSP12 XRN1 YIPF5 PTPRQ DNAJC5 ADRB3 SLMAP RPS3A ZHX2 ZDHHC5 AP5M1 TXNRD3 SORD RASGRF2 FAM117A LACTB2 DUOX2 EXD2 COL9A3 ANKRD60 ELF3 SPATS1 GJB5 CHERP OSBPL8 ZPBP2 AMMECR1L DENND6A CLP1 PLSCR1 ESRP1 DLX4 ZNF532 MRPL34 TFPI MSMO1 RBSN COQ6 LSM14A NXPH3 LMAN1 HESX1 JPH4 SLC17A9 ZFP91 SAMD4A ZFHX2 NRG1 CILP GLIPR1L2 DKK3 ZNF585B AKAP6 ST3GAL1 SCAF4 ERP27 ENPP7 GSTA1 ITM2C NUDCD1 PLPBP GLIPR1 ZC3H14 EEF1A1 STK38 IWS1 LAMA2 TACC2 MYO7B COIL INTS10 FBXL13 NGDN LRIG2 TMOD3 KALRN SHF GALNT1 ART3 PRSS56 SFTPD PPFIA2 MRPS18A CNTNAP1 RPTOR B3GNT7 PPIL1 LIPI POLR1C CPB1 CNTFR OLFM4 SLCO4A1 PATJ TCAP INTS8 MBNL1 HAUS8 TTN PKHD1L1 PSMD1 CDKN2C SYNGR4 KRT222 MYLK RASL12 CALCRL GALT FAM151B KCTD20 DERA CCDC198 LTBP2 IFNAR1 ATG7 MAT1A KIF16B BCL2A1 UBE2L6 SFT2D3 USP47 IP6K2 PTGR2 RUVBL1 CFAP418 KCNU1 PLEKHF2 ABHD6 STRAP CGRRF1 SULF1 SPATA16 MKRN2OS CDK12 LMTK3 UCKL1 RAB22A SAYSD1 ECEL1 CKMT2 RASSF6 GULP1 IKZF5 LETM2 FNTA LRRD1 UNC5D CTNND1 B4GALNT2 ZBP1 SUSD6 FAM171B MYO1B CRISPLD1 PARP16 HPS3 ALDH1A1 SH3TC2 LY96 ZNF652 ARHGDIB TBC1D5 SEC13 GPR151 GPR171 IL11RA PNMT PRKAR2A STEAP4 TOX NCOA2 EPS15 TMEM143 RNF11 ARB2A SFTPA1 KRT25 DUOXA1 ATAD2 MGP FGFR1 LRRC40 RAB8A MGLL UMPS SYN2 CDKN1A CIB3 MSH3 LIG1 PFKFB4 CHCHD4 PRSS50 GLYATL2 UBE2D3 CACNA2D3 GRXCR2 HEATR4 ADRM1 SPATA7 SS18L1 CDH17 REC114 ORMDL3 WDR33 CHD7 SQOR WBP11 P2RY1 ALPK2 CCDC51 IDO1 ZCCHC24 RBM11 CMTR1 LSM3 NAP1L1 RBM45 PDE11A PMAIP1 ABCD4 EXOC5 OSBPL2 IKZF3 KRT27 BMP4 FERMT2 SLC39A9 KLHL1 GALNT13 PLAC8L1 ITSN1 SIPA1L3 HSP90AB1 PSMB2 KIF19 EBPL AREL1 PLAC9 PDE6H SRSF3 SCEL ANKRD50 OSBPL9 BAG4 CARD14 MYF5 KCNIP4 DLG5 TRIM42 NPTN RAP2B KRTAP3-2 GEM GOT1 BBS10 MYL3 RBM38 TMF1 ELF1 EIF4EBP1 CP TBC1D22B DLX3 RSPH9 TPK1 SLC15A5 TMEM63B CCR9 CNTF GNB5 LAMA5 ARHGAP5 EFCAB12 TM4SF1 MGST1 CFAP20DC XPO5 RBM46 GRB7 PHOSPHO1 KLHL25 SH3RF2 NUP54 PCDH8 BRF2 NRG2 VSX2 DNAH8 DCTN3 MTFMT AGTR1 ARNT2 EIF4A3 ARF4 NHSL3 ZBED5 DIS3L2 MCM2 SEC61A1 ZSWIM2 DUOX1 FCRLB NRDC SP110 NAA16 TCFL5 SLC28A2 NDUFAF3 MAPK6 RAB2A PLSCR5 GLP1R KBTBD13 GJB4 KCNK5 GPR55 IGDCC3 CSRP2 EPS8 ELSPBP1 PCK1 CCDC12 ANKRD17 KRTAP7-1 AGPS SERPINB5 FYCO1 SYBU ZC3H15 MFSD6 MYO5A CHRNA4 KRT20 RPL12 CCNE2 KBTBD12 ARL11 CNMD PLCL2 KDELR1 THRB TM4SF4 CA8 EFCC1 ERC2 SSTR2 APBB2 VIRMA CCL21 OTOR ZXDC USP4 ATF7IP BTBD17 SYNDIG1L ATP1B3 SOCS4 ATRIP ERCC3 ERH FGB RBBP8NL DLK2 EBAG9 MALT1 AZIN2 KRT23 SMCO3 LGR4 VEGFA SIN3B TRAM1 ADGRA2 DPP8 LRRTM3 NR4A3 DAZL USP25 RPS21 STAU2 POLR3A DNAI3 LARS1 RPP25L TBC1D16 FAM47E DNAL1 LIMD1 VCF1 KRT40 TM2D1 ZDHHC17 FCGR3A FGG GMEB2 ITGB5 CPLX4 AKAP13 SUCLG2 DCDC2 RAB3B FGA KLHL29 H3-3A GJA4 YIPF3 KRT24 RPP14 FZD6 SCAP ACOX2 PI15 IGIP TFAP2E ZMIZ1 CPA3 TMEM38A R3HCC1L LRRC7 RCBTB1 OSBPL6 KLHDC8B ATOSA HOOK3 ARL6IP5 COG1 ZIC4 ABHD8 MAD2L1BP ROPN1 CCDC34 LAMA1 GATA5 DNAH12 SLC25A20 COPS7B CABP5 ARHGEF5 MED4 PACRGL UBA3 ZMYM6 ITPKB RAB44 ZBTB8A TMX2 TERF1 DYDC1 CDH4 UBE2D2 NEMP2 VPS4B SMOC1 PRKRA HTRA1 TMED3 TEX26 OXNAD1 EPS15L1 HPS1 CPAMD8 UNC13C FAM111B LOXL4 CADM2 COQ8A DCC DIDO1 MTRF1 OTOGL EML5 RCBTB2 ACADSB ARID3C RNF8 GTPBP2 WDR72 KRR1 GK5 DPYD TRPC3 PLEKHD1 TMEM254 KCNQ2 STARD3 PTPN3 BIN1 HNRNPK RNF170 GRWD1 QARS1 NCDN FCRLA SLIT2 QRICH1 NUCLEOLIN TYRO3 BLOC1S6 SACM1L CHRNG NRSN1 ACP3 STMN3 SLC35B1 XPC FAF1 CAPN11 DPH3 ITGAV ANXA1 FCGR2B ODAD1 UBA2 GNAI1 ADAM32 CCDC40 ERLIN2 CDKN3 NAV3 WTIP PCDH17 ARHGAP26 TCIM TMC1 GID8 SLC22A15 FHIP1A TRIP12 SLC25A28 NR3C1 NSD3 CCRL2 HSPA13 SBSPON SLC6A20 NSUN7 ACO1 CCDC66 NFIA PLXNB1 CHRND RPL32 SLC6A11 CTHRC1 RPS23 TIAM1 TMOD2 ATF6 USP19 RTEL1 MYO9B DERL1 ZNF570 CHRNA6 ZMYM4 LIN52 NR2F6 COL7A1 NPC2 ERBB2 PHC2 TNFRSF6B DNAI2 PPP1R1B PJVK HLTF IZUMO3 CCDC14 GDAP1 SSBP2 AK5 SOD1 P2RY14 SLCO5A1 DNAJC13 TP53INP1 ARMC9 PSD3 FLNB GARRE1 FSIP2 TYW3 NFE2L2 KRT10 DLGAP3 WBP4 SMARCE1 TMEM40 PDCD2L CCDC141 CCBE1 ZMYM1 CDC5L SRMS SYT1 TM4SF18 PDE6D KPNA3 AFG2B PFDN1 DHFR CNIH1 FAM161B IFT122 ZNF804A CLPX CAPS2 PDHB GSDMB IL2RA DRC5 PSD2 LMOD3 TASOR PRND ZNF410 RHO SLC16A14 SLC6A1 ANKLE1 RAD54B KRTAP11-1 CLSTN2 GAA PPARG CFAP100 LRRIQ3 SMIM7 RASSF2 MIEN1 RDH10 ADRB2 LTF TMEFF2
Column: 12864_2026_13177_MOESM8_ESM.xlsx-Commercial-gene_name

Paper: PMC13651201
